Paper: PMC13700235
Gene lists read by software from the paper's tables and supplementary files (Rummagene). Names were converted to human gene symbols, whatever the organism studied; row order is not kept.

Column: 12877_2026_7983_MOESM1_ESM.docx-0-
Genes (16): PSMD1, RPS13, RPS15, RPS16, RPS17, RPS18, RPS19, RPS20, RPS21, RPS23, RPS24, RPS25, RPS26, RPS27, RPS28, RPS5
